Gene lists read by software from the paper's tables and supplementary files (Rummagene). Names were converted to human gene symbols, whatever the organism studied; row order is not kept.

Genes (11): NCAM1, CD4, CD19, CD28, IL17A, CD38, PECAM1, B3GAT1, CD27, CD14, CD8A
Column: pone.0084091.s002.docx-0-Unnamed_0
Caption: (Indianapolis, IN), BioLegend (San Diego, CA), eBiosciences (San Diego, CA), and Invitrogen (Carlsbad, CA) (**Table S1**)  Antibodies used for flow cytometry staining. (DOCX)  Click here for additional data file

Paper: PMC3877182
